Gene lists read by software from the paper's tables and supplementary files (Rummagene). Names were converted to human gene symbols, whatever the organism studied; row order is not kept.

Genes (147): BRD2, BMP7, APC, MMP1, PAPPA, PDE4D, LRRN3, CBX5, NR3C1, KLK6, CXCL12, TCIM, DTYMK, TRIM13, RECQL5, NALF1, RNF32, LPAR4, THBS1, UNC5B, BNC2, AKAP7, UBE2S, SELENOP, TFAP2A, MAPK8IP3, MAP2, LRRC15, PTPRN2, KCTD12, HEY2, HNRNPD, TNS3, IGFBP3, ERAP2, MDFIC, TPD52L1, TFPI, GAS1, NOC2L, CLK4, INTS14, MAN1A1, SENP7, STIP1, NAV3, NBR1, ATP8A1, OLFML2A, PDGFC, DMXL2, LRPPRC, CYP2E1, RUNX1T1, ZMYND8, GOSR1, FGF18, NTRK2, CX3CR1, OTULINL, RALY, EIF3B, WSB1, BTN3A3, HNRNPM, SPEN, ABHD2, TMPO, GPRC5B, HCLS1, KRT15, MFAP2, ELL2, CRYBA1, SYT11, ZNF652, BMP2K, UBE2B, GEM, RAMP3, PPFIBP1, FYN, ENTPD3, QKI, FAXDC2, GPR171, CAV1, MECOM, ITGB5, AAGAB, BMERB1, U2SURP, INHBA, RAB31, POU2F1, CDK14, CEP112, WIPF1, TMED10, SGCD, FBXO9, ELK4, ARID5B, EPAS1, COL21A1, MAFB, PMP22, IL6ST, NT5E, TUBB3, ABCG2, MME, GCNT2, PLAT, PPDPF, STEEP1, ADD3, DAB2, CD40, TMEM47, ERC1, KRT13, ADRA2A, PTHLH, CD36, EMSY, EPHA7, GJA1, ELF5, LIMA1, ARHGEF40, PRELP, DSC2, GULP1, KCNJ2, SOX4, PLCH1, RASGRP3, CALCOCO2, PSMB2, PTGS2, RORA, ALDH3B2, PARM1, RUNX2, GABRB2, ZFP36L2
Column: supp_djv256_Supplementary_Table_5.xlsx-Sheet1-Unnamed_3
Caption: Supplementary Data

Paper: PMC4681582
